Source: Rummagene, which extracts columns of genes from supplementary tables. Genes are given as human symbols even where the study used another organism, and not in the table's order.

Genes (7): BAG6, C6orf47, CLIC1, GPANK1, MSH5, PRB3, WHR1
Column: 415_2024_12877_MOESM6_ESM.xlsx-SEIZURE_GENE_TMM_orig-Group

Genes (53): ATG16L2, BAZ2A, C1QBP, CCNJL, CENPT, CTPS1, CYBC1, DENND10, DGLUCY, EEA1, ERMP1, FBXO3, FYTTD1, GMIP, HAPLN3, HBD, HUS1, INSIG1, ITGA5, ITGB1BP1, KLF3, KLHL22, KLHL42, LDHB, LRIG1, LRRC47, LSM8, MAN1C1, MAN2A2, MFHAS1, MLKL, NEMF, NOA1, NOL12, NSUN3, PLRG1, POLR1A, PPFIBP2, RMDN1, RPLP2, SERP1, SF3A2, SIGLEC9, SP1, SPRTN, SRSF1, SRSF8, STK26, STX17, TMOD1, TTLL3, USP33, ZNF106
Column: 415_2024_12877_MOESM6_ESM.xlsx-60_SEIZ4-6hvsAll_genelist-Probeset_ID; 415_2024_12877_MOESM6_ESM.xlsx-60_SEIZ4-6hvsAll_genelist-Gene_Symbol

Genes (54): ACVR1, ARMC8, BRAT1, CCNG2, CHCHD7, CIZ1, CLCC1, CLPTM1L, CMPK1, COX7A2L, CRTC1, CTSH, DCPS, DDB1, DENND1B, DLD, ERH, FAR2, HLA-DMA, HSPBAP1, HTRA2, IRF7, ITFG1, LGALS3, LOC122455342, MBD2, MSH6, MT-ND6, MTURN, NLRX1, PCMT1, PMM2, POLR2E, PSMG2, RAB37, RABIF, RNF4, RUSF1, SEC22C, SHFL, SLC24A4, SLC25A30, SLC37A2, TDG, UBE2W, UBP1, UNK, UTP23, VAC14, VDAC2, VRK1, ZNF592, ZNF782, ZNRF2
Column: 415_2024_12877_MOESM6_ESM.xlsx-60_PNES4-6hvsAll_genelist-Probeset_ID; 415_2024_12877_MOESM6_ESM.xlsx-60_PNES4-6hvsAll_genelist-Gene_Symbol

Paper: PMC11735489
